Source: Rummagene, which extracts columns of genes from supplementary tables. Genes are given as human symbols even where the study used another organism, and not in the table's order.

Genes (9): CD4, TIA1, CD8A, TNFRSF8, CD5, DNTT, ALK, CD7, NCAM1
Column: 13000_2021_Article_1143.nxml--Lymphocyte_immunophenotype
Caption: Immunohistochemistry reveals cell positivity for the following markers: CD3, CD7, CD8, CD56, TIA-**1**  Lymphocyte immunophenotypeCD3CD7CD8CD56TIA-1CD5CD20CD30TDTALKEBERCD4Ki-67

Paper: PMC8407069
